Source: Rummagene, which extracts columns of genes from supplementary tables. Genes are given as human symbols even where the study used another organism, and not in the table's order.

Genes (11): MT-ATP6 MT-CO1 MT-CO3 MT-CYB MT-ND1 MT-ND2 MT-ND3 MT-ND4 MT-ND4L MT-ND5 MT-ND6
Column: Table_1.DOCX-0-Genes
Caption: not maternally-inherited (Figure 2A). No other suspected pathogenic variant was identified in the mtDNA (**Supplementary Table S1**)  List of all the variants in mtDNA sequencing for the patient  Click here for additional data file

Paper: PMC8153374
